Source: Rummagene, which extracts columns of genes from supplementary tables. Genes are given as human symbols even where the study used another organism, and not in the table's order.

Genes (5): TLR10 TLR2 TLR3 TLR4 TLR5
Column: 41398_2021_Article_1481.nxml--Gene
Caption: = 0.015, which was negatively correlated with the methylation status of cg05429895 (TLR4) (Table **3**)  Associations between methylation level of TLR4 cg05429895 and plasma protein levelsMIP-1β/CCL4TGF-αOSMHGFTNFSF14

Genes (8): TLR1 TLR10 TLR2 TLR3 TLR4 TLR5 TLR6 TLR9
Column: 41398_2021_1481_MOESM1_ESM.docx-0-Gene; 41398_2021_1481_MOESM1_ESM.docx-4-Closest_TSS_gene_name
Caption: Following the above-described pre-processing procedure, altogether 32 CpGs in promoter regions of TLR-family members TLR**1**  Supplementary Tables and Methods

Genes (9): TLR1 TLR10 TLR2 TLR3 TLR4 TLR5 TLR6 TLR9 TWF2
Column: 41398_2021_1481_MOESM1_ESM.docx-1-Supplementary_Table_2a_Information_about_TLR_CpGs_from_Illumina_2
Caption: Following the above-described pre-processing procedure, altogether 32 CpGs in promoter regions of TLR-family members TLR**1**  Supplementary Tables and Methods

Paper: PMC8257733
